Source: Rummagene, which extracts columns of genes from supplementary tables. Genes are given as human symbols even where the study used another organism, and not in the table's order.

Genes (5): TAS2R10, TAS2R14, TAS2R19, TAS2R30, TAS2R31
Column: 13287_2022_Article_3057.nxml--Gene_name
Caption: of differential mRNA profiles in inflammatory and healthy pulp tissues, the volcano plots showed **1**  The differential genes of TAS2R pathway between inflammatory and healthy pulp tissuesTAS2R10TAS2R14TAS2R19TAS2R30TAS2R31

Paper: PMC9331142
